Paper: PMC13568737
Gene lists read by software from the paper's tables and supplementary files (Rummagene). Names were converted to human gene symbols, whatever the organism studied; row order is not kept.

Column: wjon-17-05-683-s002.xlsx-DEGs-Unnamed_2
Genes (1825): AAAS AACS ABCA1 ABCA2 ABCB11 ABCB7 ABCC10 ABCC4 ABCD1 ABCF3 ABCG5 ABHD10 ABHD18 ABHD4 ACAA1 ACACB ACOT8 ACP5 ACTC1 ACTL7B ACTN2 ACTR10 ACTR1A ACVR1B ADAM15 ADAM8 ADAM9 ADAP2 ADCY1 ADGRA2 ADGRB3 ADGRE1 ADGRL1 ADIPOQ ADNP ADPGK ADPRH ADSS2 AEN AFTPH AGAP2 AGFG2 AGGF1 AGPAT3 AGTR1 AHCY AHCYL1 AHDC1 AHSP AIFM1 AIM2 AK2 AK5 AKAP4 AKAP7 AKR1C3 AKT2 AKT3 AKTIP ALAS1 ALDH18A1 ALOX5 AMT ANAPC2 ANKRD1 ANKRD10 ANKRD12 ANKRD27 ANKRD28 ANKRD40 ANKS1A APCS APEX2 APLNR APOA1 APOA2 APOBEC2 APOLD1 APOM APPL2 AQP3 ARAP3 ARF6 ARFRP1 ARG1 ARG2 ARHGAP26 ARHGAP45 ARHGAP6 ARHGEF5 ARK2N ARL1 ARL3 ARL4A ARMC7 ARMCX4 ARMCX6 ARNT ARPC1A ARRB1 ARRB2 ASB13 ASCL3 ASF1A ASGR1 ASGR2 ASPN ASTE1 ASXL2 ATF6 ATF7IP2 ATG2A ATMIN ATOX1 ATP10A ATP11B ATP5F1C ATP5F1E ATP5MJ ATP5PO ATP6V1A ATP8B1 ATPAF2 ATXN3 ATXN7 AVEN AVL9 AVP AZI2 B3GALT1 B3GALT4 B3GAT3 B3GNT2 BAD BAG1 BAHD1 BAIAP2 BARD1 BATF BATF3 BCAS3 BCCIP BCL2A1 BCL2L13 BEND5 BEST2 BFAR BHMT BICD1 BICRA BIN2 BLCAP BLMH BLOC1S1 BLTP1 BLTP2 BMERB1 BMP2K BMP6 BMP7 BMX BNC2 BRD1 BSDC1 BSG BST2 BTBD8 BTD BTG2 BTN1A1 BTN2A1 BYSL BZW2 C11orf71 C12orf43 C17orf75 C19orf53 C1QB C1QL1 C1orf159 C1orf54 C2CD2L C2CD3 C2orf42 C3orf18 C8B C9orf40 CA9 CABIN1 CACNA1D CACNG1 CAD CALB2 CALCB CALCOCO2 CALCRL CALR CAMP CAMTA2 CAPG CARHSP1 CARS1 CASKIN2 CASP5 CAVIN2 CBL CBLN1 CBX8 CBY1 CCDC25 CCDC69 CCDC71 CCDC9 CCDC93 CCL19 CCL4 CCL8 CCN1 CCN2 CCNB1 CCNG2 CCNJL CCNL1 CCNO CCNT1 CCT4 CD1B CD244 CD28 CD320 CD3E CD3G CD4 CD44 CD46 CD5 CDC27 CDC34 CDH12 CDH17 CDH19 CDK2AP1 CDK9 CDKL1 CDKN1C CDKN2AIP CDKN2C CDKN3 CDT1 CDY1 CDYL CENPN CENPQ CEP164 CEP192 CEP57 CEP72 CER1 CGRRF1 CHCHD3 CHD1 CHD1L CHD5 CHD7 CHD9 CHERP CHI3L2 CHKA CHMP1B CHPF2 CHRM4 CHRNA6 CHST15 CHST4 CHST7 CIC CINP CIZ1 CKS1B CKS2 CLASP1 CLCF1 CLCN5 CLDN16 CLDN9 CLEC1B CLIC2 CLIC5 CLINT1 CLIP3 CLN3 CLN5 CLN6 CLPS CLTC CMTM6 CNIH4 CNNM4 CNOT3 CNTN5 COBL COBLL1 COL13A1 COL18A1 COL3A1 COL6A3 COL9A2 COPS4 COPS6 COQ2 COQ8B CORO1C COX11 COX6A1 COX6B1 COX6C COX7A2 COX7B COXFA4 CPA1 CPSF1 CPSF6 CR1 CR2 CRABP2 CREB3 CRELD1 CRISP2 CRISP3 CRLF3 CRTC3 CRYBB3 CRYL1 CSDE1 CSF2RB CSF3R CSPG5 CSPP1 CSRP1 CSTA CSTF2T CTCF CTDSP2 CTNNA3 CTNNBL1 CTRL CTSA CTSH CTSO CTSZ CUTC CXCL10 CXCR4 CXXC1 CYB5A CYCS CYP27A1 CYP2J2 CYP2R1 CYP4F8 CYTH1 DAPK1 DAPK2 DAXX DBI DBR1 DCAF16 DCBLD2 DCHS1 DCTD DCTN1 DCTN5 DDX42 DDX6 DEDD DENND1A DENND1C DENND3 DERL2 DGAT1 DGKE DHCR7 DHODH DHTKD1 DHX30 DHX34 DHX38 DHX8 DIAPH2 DIO1 DIS3 DKKL1 DLAT DLG4 DLST DMAC2 DMAC2L DMTF1 DNAI1 DNAJA3 DNAJC13 DNAJC17 DNAJC9 DNMBP DNMT1 DNTTIP2 DOCK5 DOK3 DOK4 DOLPP1 DPH5 DPM3 DPP3 DPPA4 DPYD DRD5 DRG1 DTNA DUSP3 DUSP7 DUT DVL2 DVL3 DYM DYNC2LI1 DYNLL1 DYNLRB1 DYRK1A DYRK4 E2F3 E4F1 EBP ECE1 ECM2 EDAR EDC3 EDN1 EEF2KMT EFHC2 EFNB1 EHF EHMT1 EIF2AK1 EIF2B2 EIF3A EIF3J EIF4G2 ELAVL1 ELF1 ELF4 ELK1 ELL ELL2 ELOB ELP4 EMG1 EMX1 ENAH ENC1 ENG ENO2 ENPP1 ENSA ENTPD4 ENY2 EPB41L2 EPHA1 EPHA2 EPHA4 EPHB4 EPHB6 EPHX1 EPM2AIP1 EPOR EPS15L1 EPS8L2 ERBB2 ERBB4 ERCC6 ERF ERGIC2 ERLIN1 ERMP1 ESD ETAA1 ETFB ETHE1 ETS1 EVL EXOC3 EXOSC5 EXOSC7 EXOSC9 F9 FA2H FAABTP FADS3 FAM107A FAM114A2 FAM131A FAM131B FAM149A FAM234B FAM32A FAM53C FANCC FANCE FANCG FAP FARS2 FASTKD1 FASTKD5 FBL FBRS FBXL14 FCGR1A FCGR3B FCHO1 FECH FES FEZF2 FGF9 FIBP FICD FIS1 FKBP10 FKBP1B FKBP2 FKBP3 FLRT3 FLVCR2 FNBP4 FOLR3 FOS FOSB FOSL2 FOXH1 FOXJ1 FOXL2 FPR2 FRK FRS3 FSTL4 FTO FUS FUT7 FUT9 FYB1 FZD2 GABRA4 GABRA5 GADD45GIP1 GALNT1 GALNT14 GALNT8 GARRE1 GATAD1 GBE1 GBF1 GCAT GCC1 GFI1B GFOD1 GFUS GGPS1 GGT5 GIGYF2 GINS2 GIP GJD2 GLA GLCE GLI2 GMCL1 GMNN GNB1 GNMT GNPAT GOLGA1 GORASP1 GOSR1 GOT1 GP1BA GPR132 GPR171 GPR18 GPR20 GPR37 GPR87 GPRASP1 GPX1 GPX4 GPX5 GRAP GRAP2 GREM2 GRWD1 GSTO1 GSTT4 GSTZ1 GTF2F1 GTF2H5 GTF2IRD2B GTF3C1 GTF3C4 GTPBP1 GTPBP2 GTSE1 GUCA2B GUF1 GYPA GYPB GYPE GZMA H1-6 H2BC13 H2BC3 H3C11 H3C6 H3C8 H4C13 HACL2 HADHA HADHB HAL HAMP HAND2 HBE1 HBEGF HBQ1 HCRT HDAC1 HDAC4 HDAC5 HDC HDGF HDGFL3 HDLBP HELLS HERPUD1 HIKESHI HINT1 HIP1 HIPK2 HLF HMBS HMGCL HNRNPA3 HNRNPD HNRNPH1 HNRNPH3 HNRNPM HNRNPUL1 HOOK1 HOXB2 HOXB6 HOXB7 HPF1 HPGDS HPX HRH1 HRH2 HS1BP3 HSD17B10 HSF1 HSPA13 HSPA1L HSPA5 HSPA6 HSPE1 HSPG2 HTR1A HTRA1 HUWE1 HYAL3 HYOU1 IAPP IARS2 ICAM1 ICAM4 ICOS IDH1 IDH2 IDUA IER5 IFI27 IFI44L IFIT5 IFITM3 IFNA10 IFT52 IFT57 IFT74 IGF2R IGFBP3 IGFBP4 IGSF6 IKZF4 IL1RN IL21R IL23A IL27RA IL2RB IL33 IL4R IL9R ILKAP ILRUN IMPG1 INHA INO80D INPP5F INSL5 INTS5 IPO7 IPPK IQCE IRAK4 IRF1 IRGQ IRS2 ISG15 ISYNA1 ITGAM ITK ITM2A ITPK1 ITPR3 ITSN2 JAK1 JAK3 JARID2 JMJD1C KCNG2 KCNK7 KCNN4 KCTD15 KCTD3 KCTD5 KCTD9 KDELR1 KDELR2 KDM5A KDM5B KDSR KHDC4 KHDRBS1 KIAA0513 KIAA0753 KIDINS220 KIF1A KIF3A KLC1 KLF1 KLF3 KLF5 KLHL18 KLHL28 KLKB1 KNTC1 KPNA3 KPNA6 KRT12 KRT3 KRT32 KRT8 KRT83 KTN1 KYNU LAGE3 LAMA5 LAPTM4A LAPTM4B LCK LCOR LCP2 LDB2 LEF1 LEPROT LGALS1 LGALS3 LGALS3BP LGALS9 LIG3 LIMD1 LIMD2 LIMK1 LIMK2 LIPE LLGL1 LPCAT3 LPIN1 LPIN2 LRIG2 LRP1 LRP2 LRP2BP LRPAP1 LRRC37A3 LRRC42 LRRC59 LRRN3 LRRTM4 LRTM1 LSM12 LSM2 LSM3 LTK LUC7L LUZP2 LY6G6C LY75 LY96 LYRM2 LYRM4 LYST MACIR MACO1 MAFB MAGEB1 MAGEF1 MAK16 MAN2A2 MAOA MAP2K7 MAP3K10 MAP3K9 MAP7 MAP9 MAPK12 MAPK14 MAPK9 MARCKS MARK3 MASP2 MAST2 MAZ MBD1 MBIP MCC MCCC2 MCM2 MCOLN3 MCPH1 MCTS1 MDC1 MDFI MDN1 MECP2 MED13L MED15 MED23 MED31 MED4 MEF2C MEF2D MEOX2 MEPE MET METTL5 METTL8 METTL9 MFAP1 MFGE8 MFHAS1 MFN2 MGAT4B MGMT MGST2 MGST3 MICALL1 MINDY2 MINK1 MKI67 MKS1 MLANA MMP1 MMP10 MMP2 MMRN1 MNAT1 MOCOS MOGS MON2 MORC2 MORF4L1 MORF4L2 MOS MPHOSPH10 MPV17 MR1 MRC1 MRM3 MRPL12 MRPL13 MRPL15 MRPL17 MRPL20 MRPL22 MRPL35 MRPL46 MRPL48 MRPL58 MRPL9 MRPS15 MRPS16 MRPS17 MRPS22 MRPS30 MRPS33 MRPS35 MS4A3 MS4A4A MT1F MT1X MT2A MTF2 MTHFD1 MTHFD2L MTHFR MTHFSD MTIF2 MTMR1 MTMR4 MTNR1B MTPAP MTR MTSS1 MTSS2 MVK MXI1 MXRA7 MYBBP1A MYBPH MYC MYG1 MYH7 MYH9 MYL4 MYL6B MYO1E MYO1F MYO5A MYO9A MYO9B MYRIP NAB1 NACC2 NADK NAGA NALF2 NANS NAP1L3 NAPG NAT10 NAT9 NBEA NCAPD2 NCAPD3 NCAPG NCBP3 NCF1 NCKAP1 NCOA6 NCSTN NDOR1 NDRG1 NDUFA2 NDUFA3 NDUFA5 NDUFA6 NDUFA7 NDUFA9 NDUFAF3 NDUFB11 NDUFB3 NDUFB7 NDUFC1 NDUFS3 NDUFS4 NDUFV2 NECAP1 NELL2 NEU2 NEU3 NEUROD6 NFAT5 NFE2L1 NFKBIB NFKBIE NFRKB NHP2 NID1 NIPAL2 NIPSNAP1 NIPSNAP2 NIT2 NKTR NKX2-2 NLGN3 NLK NME4 NOL9 NOP2 NOTCH1 NOX3 NPAS2 NPAT NPFF NPLOC4 NPTN NPTX2 NR0B1 NR1D2 NRAP NRAS NRBF2 NRBP1 NRF1 NRIP1 NRIP3 NSD1 NSDHL NSUN3 NTHL1 NTSR2 NUBP2 NUCKS1 NUDT18 NUDT2 NUDT3 NUP153 NUP205 NUP37 NUSAP1 NXF1 NXT1 OAT OBSL1 ODR4 OGDH OGFOD2 OGT OLAH OLIG2 OLR1 OR10C1 OR10H1 OR11A1 OR1G1 OS9 OSBPL1A OSBPL8 OTUD4 OXSM P2RY10 P2RY4 P3H1 P4HA1 PA2G4 PACS2 PACSIN2 PAFAH1B1 PAFAH2 PAN2 PARD6B PARP1 PARP16 PASK PAWR PAX4 PBX1 PBXIP1 PCCA PCCB PCDH12 PCDHB11 PCID2 PCIF1 PCK2 PCTP PCYT1A PDCD10 PDCD11 PDCD5 PDCD6IP PDE2A PDE4B PDE6D PDIA3 PDIA4 PDK1 PDSS2 PEF1 PEG3 PELI1 PER3 PEX14 PEX5L PF4V1 PFAS PFDN1 PFDN5 PGAM1 PGAP1 PGGHG PGLYRP1 PHC1 PHKG2 PHLDA3 PHOX2A PHTF2 PIAS3 PICALM PIGF PIGG PIGK PIGP PIK3C2B PIK3R3 PIK3R5 PIP PIP4K2C PIP5K1A PIP5K1C PITPNB PIWIL1 PJA2 PLA2G2A PLAC1 PLAT PLCB2 PLCD1 PLCH2 PLD1 PLD3 PLEK2 PLEKHA5 PLEKHG6 PLK4 PLPPR2 PMPCA PNMA2 PNO1 PNRC1 POGLUT2 POGZ POLA1 POLD1 POLD4 POLDIP2 POLDIP3 POLE2 POLL POLM POLR1D POLR1G POLR2D POLR2E POLR2I POLR2K POLR2L POLR3C POLR3G POLR3K POM121 POM121C POMC POP1 POP7 POPDC3 POSTN POU2F2 POU3F2 PPCDC PPDPF PPFIA1 PPIA PPIB PPID PPIF PPP1R13B PPP1R14D PPP1R15A PPP1R3C PPP1R3D PPP2R5D PPP4R3A PPRC1 PPY PRB1 PRB3 PRDM10 PRDX3 PRDX4 PRKAB1 PRKAB2 PRKACA PRKAR1A PRKAR2A PRKAR2B PRKCA PRKCH PRLH PRMT5 PRNP PRPF19 PRPF6 PRPF8 PRR14 PRR16 PRR3 PRR7 PSG11 PSG5 PSG7 PSKH1 PSMA2 PSMC2 PSMC6 PSME3 PSMG1 PTCH1 PTGDR PTGER4 PTGES2 PTPN12 PTPRB PUS3 PUS7 PWP2 PWWP2A PYGB PYGM QSOX1 QTGAL QTRT1 R3HDM2 RAB11B RAB11FIP2 RAB13 RAB17 RAB1A RAB1B RAB2A RAB32 RAB36 RAB38 RAB3D RAB40A RAB6B RABIF RAC3 RAD23A RAD51AP1 RAD52 RAI1 RALGAPB RAMP1 RANBP17 RANBP9 RANGRF RAP2A RAPGEF4 RAPGEFL1 RARG RARRES1 RASGRP2 RASSF4 RASSF9 RBBP5 RBM12B RBM15 RBM19 RBM26 RBM28 RBM41 RBM42 RBM5 RBM8A RBPMS RBX1 RC3H2 RCAN1 RCAN2 RCOR3 RDX REL RELA RELB REST RETSAT RFPL3 RFWD3 RFX2 RGS17 RGS2 RGSL1 RHAG RHD RHOB RHOBTB3 RHOC RHOT2 RIC8B RIMS1 RIOK2 RIPOR1 RNASE2 RNF103 RNF11 RNF115 RNF128 RNF146 RNF167 RNF170 RNF19B RNF2 RNF216 RNF39 RNF4 RNF41 RNF44 RNPS1 ROGDI RPAP1 RPAP2 RPGRIP1 RPIA RPL14 RPL23A RPL27 RPL29 RPL31 RPL34 RPL36 RPL39 RPL7 RPL8 RPL9 RPS15A RPS18 RPS21 RPS23 RPS24 RPS29 RPS5 RRAGC RRP12 RRP15 RSAD1 RSL24D1 RSRC1 RTP4 RUNDC3A RUSC2 RWDD3 RXYLT1 RYBP S100A12 SAFB SALL2 SAMD4B SAMSN1 SAP18 SAP30 SAR1B SARS2 SART1 SASH1 SCAP SCD SCFD1 SCGB1A1 SCGN SCLY SCML2 SCNN1D SCP2 SDCBP SDF2L1 SDHAF1 SDS SEC22B SEC24A SEC24B SEC61G SELENOW SEMA4C SEMA6C SEMA7A SENP3 SERINC5 SERPINA10 SERPINB3 SERPINB8 SERTAD2 SETD1B SETD2 SETD6 SFPQ SFTPD SGCE SGF29 SGK1 SGPL1 SGSM2 SGTA SH2B3 SH3BGRL SH3BP1 SH3TC1 SHBG SHC3 SHOX2 SIAH2 SIGLEC5 SIGLEC7 SIGMAR1 SIN3B SIRPB1 SIX2 SKIL SKP1 SLC13A1 SLC14A1 SLC16A2 SLC16A6 SLC17A7 SLC17A9 SLC1A2 SLC1A3 SLC22A3 SLC25A1 SLC25A11 SLC25A22 SLC25A31 SLC25A38 SLC27A5 SLC29A2 SLC2A1 SLC30A9 SLC31A1 SLC31A2 SLC35D2 SLC38A6 SLC39A14 SLC39A9 SLC3A2 SLC4A4 SLC4A8 SLC6A1 SLC6A3 SLC7A4 SLC8A1 SLIT2 SLIT3 SLK SLPI SMARCD1 SMARCD3 SMC5 SMCP SMG6 SMO SMPD2 SMUG1 SMURF2 SNAP23 SNRK SNRNP70 SNRPD2 SNRPD3 SNRPF SNTB1 SNTB2 SNU13 SNX1 SNX19 SOAT1 SOCS5 SON SORL1 SOX4 SPAG7 SPAG9 SPATA20 SPC25 SPHK1 SPIN1 SPINK5 SPOCK2 SPRR1A SPTBN4 SPTBN5 SPTLC2 SQSTM1 SRC SRP19 SRP9 SRPRB SRRM2 SSB SSR3 SSR4 SSTR1 SSX2IP ST14 ST6GALNAC4 ST8SIA4 STARD3 STEAP4 STIMATE STK4 STMN4 STOML1 STOML2 STS STT3A STX17 STX18 STX8 SUB1 SUOX SUPT4H1 SUPT6H SUPV3L1 SUSD6 SWAP70 SYMPK TAF1 TAF4 TAF6L TAL1 TAOK3 TAP1 TAPT1 TARS1 TAS2R10 TASL TBC1D1 TBC1D13 TBC1D16 TBC1D19 TBC1D22B TBC1D5 TBC1D8B TBC1D9B TBCEL TBKBP1 TBL2 TBL3 TBX21 TBXA2R TBXT TCEA1 TCEAL4 TCEAL9 TCERG1 TCF4 TCN1 TCOF1 TDO2 TEAD3 TEF TEK TENT5A TESK2 TET3 TEX10 TEX15 TEX264 TEX28 TFEB TFRC TGFA TGIF2 TGM2 TGM4 TGOLN2 THAP11 THAP12 THBD THG1L THOC2 THOC6 THOP1 TIMM10 TIMM22 TIMM8B TIMM9 TK1 TKFC TLE1 TLR2 TLR4 TMC5 TMC6 TMCC2 TMCO6 TMED1 TMEM106C TMEM11 TMEM115 TMEM123 TMEM127 TMEM131 TMEM131L TMEM144 TMEM147 TMEM14B TMEM161A TMEM184B TMEM208 TMEM222 TMEM268 TMEM33 TMEM38B TMEM40 TMEM43 TMEM59L TMEM87A TMEM97 TNFAIP2 TNFAIP6 TNFRSF10C TNFRSF1B TNFRSF25 TNFRSF9 TNFSF10 TNIK TNKS TNNI1 TNNT1 TNPO3 TNS3 TOB1 TOM1L2 TOMM22 TOPBP1 TOR3A TOX4 TP53BP2 TP53I3 TPCN1 TPH1 TPRKB TPSAB1 TRAF2 TRAF3 TRAPPC3 TRAPPC6A TRAPPC9 TRAT1 TREML2 TRIAP1 TRIB3 TRIM16 TRIM2 TRIM32 TRIM68 TRIO TRRAP TSBP1 TSC2 TSLIG2 TSPAN14 TSPAN2 TSPAN31 TSPAN4 TSR2 TTC1 TTC39A TTK TTLL12 TTLL5 TUBB1 TUBG2 TUFT1 TULP3 TUT4 TXN TXN2 TXNDC15 TXNDC9 TXNL1 TXNL4A TYK2 UBA3 UBE2D4 UBE2G2 UBE2M UBE2W UBE3C UBFD1 UBL5 UBXN4 UCHL3 UCKL1 UFD1 UFSP2 UGCG UIMC1 UMPS UPB1 UPF1 UPK1A UPP1 UQCRQ UROD USE1 USP11 USP14 USP19 USP27X USP33 USP34 USP53 UTF1 VAMP2 VAMP5 VAPA VAPB VASH1 VAV1 VCAN VDR VEGFC VENTX VIPR1 VPS11 VPS35L VPS37A VPS37C VPS52 VRK1 VWF WAS WASF2 WASHC3 WDCP WDR19 WDR37 WDR41 WDR43 WDR55 WDR6 WDR91 WEE1 WFS1 WNK1 WNT2 WNT4 WSB2 WWC1 WWP1 WWP2 XK XPNPEP2 XRCC4 YARS2 YIF1A YIPF6 YOD1 ZBTB20 ZBTB43 ZBTB44 ZCCHC8 ZDHHC3 ZDHHC4 ZFHX3 ZFP36 ZFP36L2 ZFP37 ZFPL1 ZFPM2 ZKSCAN1 ZMIZ1 ZMYM4 ZNF133 ZNF140 ZNF154 ZNF165 ZNF175 ZNF195 ZNF217 ZNF219 ZNF224 ZNF232 ZNF24 ZNF254 ZNF318 ZNF33B ZNF34 ZNF345 ZNF35 ZNF354A ZNF384 ZNF426 ZNF460 ZNF467 ZNF480 ZNF484 ZNF506 ZNF551 ZNF556 ZNF562 ZNF574 ZNF592 ZNF593 ZNF609 ZNF646 ZNF7 ZNF717 ZNF74 ZNF79 ZNF813 ZNF839 ZNF862 ZNF91 ZP2 ZSCAN16 ZSCAN18 ZW10 ZZEF1

Column: wjon-17-05-683-s002.xlsx-Crosstalk_genes-Suppl2_Worksheet_Crosstalk_genes
Genes (39): ACAA1 ACACB AHCY ALAS1 AMT ATXN7 BAG1 BARD1 CA9 DAPK1 EIF2B2 ERBB4 FANCE FANCG HSD17B10 HSPE1 IDH2 IFT57 MRPL15 MRPL17 MRPL48 MRPS16 MTHFD1 MTIF2 MTPAP NDUFA9 PDE2A PDK1 PPIF PRMT5 SARS2 SRPRB STOML2 THOP1 TIMM10 TIMM8B TK1 TNNT1 TTK

Column: wjon-17-05-683-s006.xlsx-TF_mRNA_interactions-Suppl6_Worksheet_TF_mRNA_interactions
Genes (5): ACAA1 HSD17B10 MTIF2 PDE2A THOP1

Column: wjon-17-05-683-s006.xlsx-TF_mRNA_interactions-Unnamed_1
Genes (38): CEBPB CREB1 CTCF EGR1 ELF1 EP300 ERG ESR1 ETS1 FOS FOSL2 FOXA1 FOXA2 GABPA GATA1 GATA2 HNF4A IRF1 JUN JUND MAX NRF1 POLR2A RAD21 REST RUNX1 SMARCA4 SMC3 SPI1 STAG1 STAT1 STAT3 TBP TEAD4 TF USF1 USF2 YY1
